Paper: PMC10547518
Gene lists read by software from the paper's tables and supplementary files (Rummagene). Names were converted to human gene symbols, whatever the organism studied; row order is not kept.

Column: noad124_suppl_supplementary_tables.xlsx-ST3_Cell_type_specific_DEG-Gene
Caption: and single data materials were collected from a group of published studies listed in **Supplementary Table S2**  Click here for additional data file
Genes (691): ABCA2 ABCA8 ABLIM1 ACACB ACOT11 ACSBG1 ACSS1 ADAMTS17 ADAMTS18 ADAMTS6 ADCY2 ADGRG1 ADGRV1 ADRA1A AFAP1 AFAP1L2 AK5 AKAP13 ALCAM ALDH1A1 ALDH1L1 ALS2 ANKFN1 ANLN ANO2 ANOS1 ANTXR2 APCDD1 APOD APOE APOLD1 AQP4 AR ARAP2 ARHGAP29 ARHGAP31 ARHGAP42 ARHGEF26 ARPP21 ASCL1 ASIC2 ASIC4 ASPA ATP10B ATP13A4 ATP1A2 ATP2B1 B3GNT7 BAALC BARHL1 BCAN BCAS1 BCHE BCL2 BEND6 BMPER BMPR1B BOC BRINP1 BRINP3 BRIP1 C10orf90 C1QL1 C21orf58 CA10 CA12 CA2 CA4 CACHD1 CACNA2D1 CADPS2 CALCRL CAMK2B CAMKK2 CARMIL1 CARNS1 CBLN1 CBLN3 CBR1 CCDC80 CCDC88C CCND1 CCND2 CD38 CD82 CD9 CDC42EP4 CDH20 CDH22 CDH4 CDH7 CDH9 CDK1 CDK18 CDK6 CELF4 CENPF CENPK CERCAM CERKL CHADL CHGB CHL1 CHRM3 CHST9 CLDND1 CLMN CLSTN2 CLU CLYBL CMTM5 CNDP1 CNKSR2 CNP CNTN5 CNTNAP5 COL11A1 COL20A1 COL21A1 COL25A1 COL4A5 COL5A3 COL9A1 COL9A2 COL9A3 COLEC12 CPNE4 CRB2 CRTAM CRYAB CRYBG3 CRYM CSGALNACT1 CSMD3 CSPG5 CSRP1 CSRP2 CST3 CXCR4 CYP26B1 CYYR1 DAAM2 DAB2IP DACH1 DACH2 DCDC1 DDAH2 DGKB DGKG DIAPH3 DIRAS2 DISP3 DLGAP2 DLL3 DOCK10 DOCK5 DOK5 DOK6 DPY19L3 DPYD DRAXIN DSCAM DSCAML1 DYNC1I1 EBF3 EDA EDNRB EEF1A2 EEPD1 EFEMP1 EFNA5 EGFR ELAVL2 ELAVL4 ELOVL1 ELP4 ENO2 ENPP2 ENTREP1 EOMES EPB41L4A EPS8 ERBB4 ERMN ESR2 ESRRG ETNPPL ETV1 ETV6 EXPH5 EYA2 EYS EZR F3 FA2H FABP7 FAM107A FAM181B FAT2 FAT3 FBXL7 FERMT1 FGF13 FGF5 FGFR2 FGFR3 FIGN FLRT2 FOLH1 FRMD4B FRMPD1 FRMPD2 FRMPD4 FSTL4 GAB1 GABRA1 GABRA2 GABRA6 GABRB1 GABRB2 GABRD GABRG1 GALNTL6 GAS2L3 GFAP GJA1 GJB1 GLDN GLI2 GLI3 GLIS3 GLRA1 GLUD1 GLUL GNG4 GPC4 GPC6 GPR158 GPR17 GPR37 GPR37L1 GPRIN3 GPSM2 GRIA1 GRIA2 GRIA3 GRIK1 GRIN2A GRIN2B GRK5 GRM1 GRM4 GRM5 GRM8 GSN GULP1 H1-3 HAPLN2 HCN1 HDAC9 HEPN1 HES1 HES4 HES5 HES6 HHATL HIF3A HLA-A HMGB2 HMGN2 HNRNPA1 HPCAL1 HS3ST1 HS3ST4 HS3ST5 HSPA1A HSPA2 HTRA1 HUNK ID4 IGDCC3 IGF2BP3 IGFBP2 IGFBP5 IGFBPL1 IGSF11 IGSF21 IL16 IL1RAP ILDR2 INPP4B INSM1 INTU IQSEC3 ITGA2 ITGB8 ITM2C ITPKB ITPR2 JAG1 KAT2B KCNB2 KCNC1 KCNC2 KCND3 KCNH5 KCNJ2 KCNJ3 KCNJ6 KCNK1 KCNQ3 KCNT2 KHDRBS2 KHDRBS3 KIF7 KIRREL3 KLHL29 KLHL3 KLK6 KNL1 LAMA2 LAMA4 LAMB1 LCAT LDB2 LDB3 LECT2 LGI4 LGR6 LHFPL3 LIFR LINGO2 LMO3 LMX1A LPAR1 LRFN5 LRIG1 LRP2 LRRC63 LRRC7 LRRK2 LRRTM4 LTBP1 LTC4S LURAP1L LUZP2 MAB21L1 MAG MAL MAN2A1 MAP7 MBP MDFIC MDK MECOM MEGF10 MEGF11 MEST METRN MFGE8 MGAT4C MGLL MGP MGST1 MICAL2 MID1 MLC1 MMD2 MOBP MOG MPP3 MPPED2 MROH9 MT1E MT2A MT3 MTCL1 MYO16 MYRF NCALD NCAM2 NCAN NCKAP5 NDRG2 NDST3 NDST4 NEBL NECAB1 NECTIN3 NENF NES NEU4 NFIB NHLH1 NHLH2 NHSL1 NHSL2 NKAIN1 NKAIN3 NKAIN4 NKD1 NKX6-2 NNAT NOTCH2 NR3C1 NTN1 NTN4 NWD2 NXPH1 NYAP2 OLIG1 OLIG2 OTX2 PAM PARD3 PARD3B PARM1 PAX3 PAX6 PCBP3 PCDH11X PCDH15 PCDH7 PCSK5 PDE1C PDE3A PDE7B PDE8A PDE9A PDGFC PDGFRA PDGFRB PDLIM3 PDLIM5 PDZRN3 PDZRN4 PELI2 PGCKA1 PGM5 PHACTR2 PHF20L1 PHF21B PHLDA1 PHYHIP PKIB PLAGL1 PLCH1 PLD1 PLEKHB1 PLEKHH1 PLEKHH2 PLLP PLP1 PLPP4 PLPPR1 PLSCR4 PLXDC2 PLXNB2 PMP2 PMP22 PON2 PPP1R14A PPP1R14C PPP1R17 PPP2R2C PRDM8 PREX1 PREX2 PRICKLE1 PRICKLE2 PRKCA PRKCB PRKD1 PRLR PRNP PRR16 PRRX1 PRTG PTGDS PTN PTPN13 PTPRK PTPRM PTPRO PTPRR PTPRT PTPRZ1 QDPR QKI RAB26 RAB31 RAB37 RAD51B RAMP1 RARRES2 RBFOX3 RCN1 RELN RERG RFTN2 RFX4 RGCC RGMA RGS20 RGS6 RHOB RHOBTB3 RIN2 RIT2 RND3 ROR1 RPH3A RPL13A RPL18A RPL21 RPL3 RPL7 RPL9 RPS17 RPS2 RPS20 RPS27 RPS3A RSPO2 RSPO3 RYR3 S100A1 S100B SAMD3 SATB2 SCARB2 SCN1A SCN1B SCN2A SCRG1 SDC2 SDK1 SEL1L3 SELENOP SEMA3A SEMA3B SEMA3C SEMA3E SEMA5A SEMA5B SEMA6A SEMA6D SERINC5 SERPINE2 SESN3 SEZ6L SFRP1 SFXN5 SH3GL2 SH3TC2 SHC3 SHISA8 SHISA9 SHROOM3 SIPA1L2 SLC15A2 SLC17A7 SLC1A2 SLC1A3 SLC22A23 SLC24A3 SLC25A18 SLC31A2 SLC35F1 SLC35F3 SLC35F4 SLC48A1 SLC4A4 SLC5A11 SLC6A11 SLC7A11 SLC8A1 SLC8B1 SLCO1A2 SLCO1C1 SLIT2 SLIT3 SMOC1 SNAP25 SNCAIP SNX22 SORCS3 SOX10 SOX4 SOX5 SOX6 SOX8 SP5 SPARCL1 SPATA6 SPHKAP SPNS2 SPOCK3 SPON1 SPP1 SRPX ST18 ST6GAL1 ST6GAL2 ST6GALNAC3 ST6GALNAC5 ST8SIA5 STARD13 STK3 STK32A STK32B STK33 STUM STXBP5L SULF1 SULF2 SV2B SVEP1 SYNJ2 SYNPR SYT4 TANC2 TCF7L1 TCF7L2 TENM1 TENM4 TF TFPI TGFB2 THSD4 TIMP4 TJP2 TLL1 TMEFF2 TMEM108 TMEM125 TMEM132C TMEM132D TMEM144 TMEM178A TMEM237 TMEM266 TMEM63A TMSB10 TNC TNK2 TNR TOGARAM2 TOP2A TOX3 TPBG TRHDE TRIL TRPC3 TRPS1 TSC22D4 TSHZ2 TSHZ3 TSPAN18 TTYH1 TTYH2 TUBB4A UGT8 UNC13C UNC5B UNC5D UNC80 VIM VRK2 VSNL1 VWC2 WDR49 WNT5A WSCD2 XYLT1 YAP1 ZBTB18 ZCCHC24 ZEB1 ZEB2 ZFP36L1 ZFYVE28 ZIC1 ZIC2 ZIC4 ZMAT4 ZNF385B ZNF43 ZNF804A ZNF804B ZNRF2

Column: noad124_suppl_supplementary_tables.xlsx-ST4_Tumor_unique_DEG-Gene
Caption: and single data materials were collected from a group of published studies listed in **Supplementary Table S2**  Click here for additional data file
Genes (873): AANAT ABCA4 ABCB4 ABCC3 ABHD12B ACMSD ACSL6 ACTC1 ACTL6B ACTR3B ADCY1 ADCYAP1 ADCYAP1R1 ADGB ADGRA1 ADGRD1 ADIRF ADORA1 ADRB2 AGBL2 AGR3 AGT AGTR1 AHNAK2 AHR AIF1 AIFM3 AIPL1 AK1 AKAIN1 AKAP14 AKAP19 AKR1C2 AKR1C3 ALDH1A3 ALDOC ALOX5 ALX1 AMER3 AMIGO2 ANGPTL1 ANGPTL2 ANKEF1 ANKRD33B ANKRD35 ANKRD45 ANKRD55 ANO2 ANXA1 AP3B2 AP5M1 APBB1IP APLNR APOH APOL4 AQP1 ARHGAP28 ARHGEF6 ARL4D ARMC2 ART3 ASB5 ASS1 ATOH1 ATOH7 ATP1A3 ATP2A3 ATP2B3 ATP4B ATP6V0A4 ATP6V1G2 AZGP1 B3GALT2 B3GNT7 BAIAP3 BBOX1 BCL11A BCO1 BEST4 BEX5 BHLHE22 BHLHE40 BLACAT1 BLNK BMP8B BNC1 BRSK2 BTBD8 BTK C11orf16 C11orf87 C11orf97 C14orf39 C16orf54 C16orf89 C1QTNF4 C1R C22orf23 C2orf80 C3 C4A C6orf118 C7 C7orf33 C7orf57 CA14 CA3 CABCOCO1 CABP5 CABP7 CACNA1B CACNA1G CACNG2 CALB1 CALCB CALHM6 CALY CAMSAP3 CAPS CAPSL CARD10 CATSPERD CAVIN4 CBFA2T3 CCDC146 CCDC160 CCDC170 CCDC172 CCDC180 CCDC190 CCDC30 CCDC39 CCDC40 CCDC74B CCDC78 CCDC8 CCDC81 CCDC85A CCDC89 CCNA1 CD200 CD302 CD36 CD74 CD86 CDHR1 CDK5R1 CDK5R2 CDKN2B CDS1 CEBPD CELF3 CELF6 CELSR1 CELSR3 CERS1 CETN2 CFAP107 CFAP126 CFAP157 CFAP161 CFAP184 CFAP206 CFAP210 CFAP221 CFAP251 CFAP263 CFAP276 CFAP299 CFAP300 CFAP43 CFAP45 CFAP46 CFAP52 CFAP53 CFAP69 CFAP70 CFAP90 CFAP91 CFAP96 CFB CFI CH25H CHAD CHGA CHI3L1 CHI3L2 CHST5 CHST8 CIMAP1B CIMAP3 CIMIP2B CIMIP5 CIMIP6 CITED1 CLCN4 CLDN10 CLEC3B CLGN CLIC6 CLMP CLXN CNGA1 CNPY1 CNTN4 COL28A1 COL4A6 CP CPLX3 CPNE4 CPNE6 CRACD CRACDL CREB3L1 CRISPLD2 CRLF1 CRX CSPG4 CSRP2 CTXND1 CUX2 CWH43 CX3CR1 CXCL2 CXCL3 CXCL5 CXXC4 CYP2U1 CYP46A1 CYP4F12 CYP4F3 DAB1 DACH2 DAND5 DAPL1 DAW1 DCAF12L2 DCDC2 DDIT4L DDX31 DGKE DIPK1C DIRAS3 DLX6 DMKN DNAAF1 DNAAF11 DNAAF3 DNAAF6 DNAH10 DNAH12 DNAH2 DNAH5 DNAH9 DNAI2 DNAI3 DNAI4 DNAI7 DNAJB13 DNALI1 DNER DNTT DPYSL4 DRC1 DRC12 DRC2 DRC3 DRC7 DRC9 DRD1 DRP2 DSC3 DSG2 DTHD1 DUSP26 DUSP5 DYDC2 DYNLRB2 DYNLT5 EBF2 EBF3 ECM2 ECRG4 EFCAB12 EFHB EFHC2 EHD3 EHF ELFN2 ELMOD1 ELN EMILIN3 EN2 ENC1 ENDOU ENKUR ENTPD2 EPHA5 EPHA8 ERICH3 EVI2A EVI2B EXTL1 EYA1 EZHIP F2RL1 FAM110C FAM133A FAM216B FAM81B FAM89A FANK1 FAR2 FBLL1 FBN3 FBXO15 FEZF2 FGF20 FGF9 FHDC1 FIBIN FLACC1 FMO1 FMO3 FNDC4 FNDC5 FNDC7 FOXD3 FOXG1 FOXJ1 FOXL2 FOXO6 FOXP2 FOXS1 FREM3 FSIP1 FXYD1 FYB1 FZD1 FZD7 GAB3 GABRA3 GABRA5 GAD1 GADD45B GADD45G GALNT14 GALNT3 GALR1 GAPT GASK1B GBP2 GCK GCNT2 GDA GDAP1L1 GDF1 GDF10 GDPD2 GFRA1 GGTA1 GLI1 GMPR GNB3 GNG13 GNG3 GNGT1 GOLGA7B GPC2 GPR12 GPR135 GPR143 GPR183 GPR34 GPR68 GPR82 GPR85 GPR88 GPX3 GRAMD2A GRAMD2B GRIN3A GSG1 GSTA3 GYG2 HAVCR2 HCAR3 HEPH HEY2 HGF HK2 HKDC1 HLA-DPA1 HLA-DPB1 HLA-DRB5 HLX HOATZ HOGA1 HOXA10 HOXA3 HOXA5 HOXA6 HOXA9 HRH1 HS6ST3 HSD11B2 HSPA12A HSPB8 HTR2C IGF2 IGH IGLON5 IGSF1 IGSF9B IL17RB IL18 IL20RA IMPG1 IMPG2 INA INHBB INSM2 IQCH IQUB IRAK3 IRX1 ISLR2 ITGBL1 ITIH2 JHY JPH3 JPT1 KCNA1 KCNA3 KCNA5 KCNA6 KCND1 KCNE1 KCNF1 KCNG1 KCNV2 KCTD4 KIAA0408 KIAA2012 KIF21B KIF9 KIRREL2 KL KLF11 KLF5 KLRC2 KLRC3 KNDC1 KRT14 KRT17 KRT222 KY LEMD1 LGI1 LHFPL4 LHX1 LHX2 LHX4 LHX8 LHX9 LIN28B LIPF LIX1 LMOD1 LMOD2 LNX1 LOX LPAR3 LPAR4 LPAR5 LPL LRATD1 LRP2BP LRP8 LRRC10B LRRC18 LRRC23 LRRC34 LRRC46 LRRC71 LRRIQ1 LRRN2 LRTOMT LTF LY6H LY75 LYPD1 MAB21L2 MAFF MAGEA12 MAGEA2 MAGEA3 MAGEA6 MAOB MAP1LC3C MAP3K19 MAST1 MCF2 MCHR1 MDH1B ME1 MEX3B MGARP MICAL1 MIMS2 MKX MLF1 MLIP MORN5 MPP4 MPPED1 MRAP2 MRLN MRO MSX1 MT1F MT1H MT1HL1 MT1M MT1X MTSS2 MTTP MYB MYCL MYCN MYO3A MYO7A MYOCD MYORG MYOT MYOZ3 MYRFL MYT1L NAP1L2 NAT2 NCOR2 NDP NEDD4L NEFM NEK5 NETO2 NEUROD1 NEUROD6 NEUROG1 NEXMIF NGFR NHS NKAIN3 NME5 NMU NPPC NPR3 NPTX2 NR0B1 NR2E3 NRIP2 NRL NSG1 NSG2 NT5E NTF3 NTN5 NTS NUP62CL ODAD1 ODAD4 OGN OLR1 ONECUT2 OTOR OTX2 OXTR P2RY12 P2RY13 PABPC5 PAH PAQR9 PAX5 PCARE PCBP4 PCDH20 PCDHA2 PCDHAC2 PCDHB15 PCDHB7 PCNT PCOLCE2 PCP4 PDC PDE6H PDPN PEBP4 PFKFB2 PGAM2 PGR PI16 PIERCE1 PIH1D2 PIRT PKIA PLA2G2A PLA2G2C PLAAT1 PLAAT4 PLAC8 PLAC9 PLAG1 PLCD3 PLCH2 PLCXD2 PLEKHA4 PLIN1 PLN PLPPR4 PNMA8B PNPLA3 POU2AF3 POU3F2 POU4F2 PPARG PPP1R17 PPP1R1A PPP1R36 PPP4R4 PRAM1 PRDM13 PRDM6 PRKAR2B PRKX PRL PROK2 PRR36 PRRG4 PRSS12 PTHLH PTPN3 PTPN5 PTX3 PYGM RAB33A RADX RALGPS1 RALGPS2 RASGEF1A RASSF9 RBM20 RBM24 RCVRN RD3 RGS22 RGS7BP RGS9 RIBC1 RIBC2 RIIAD1 RIPOR2 RIPPLY2 RNASE2 RNF128 RNF32 RNF43 ROPN1L ROR2 RP1 RPE65 RPGR RPGRIP1 RPRML RREB1 RSPH1 RSPH10B RSPH4A RSPH9 RSPO2 RSPO3 RUNDC3A S1PR1 SAG SAMHD1 SAXO2 SBK1 SBSPON SCG5 SCGB1D2 SCGB2A1 SCGN SCIN SCN3B SCN7A SDCBP2 SELENBP1 SELPLG SEPTIN3 SERPINA3 SERPINA5 SFTPD SHISA7 SHOX2 SHROOM2 SIAH3 SIGLEC8 SIX6 SLC10A4 SLC12A1 SLC12A5 SLC13A4 SLC14A1 SLC17A6 SLC22A16 SLC25A53 SLC27A6 SLC29A4 SLC2A5 SLC38A3 SLC39A12 SLC44A3 SLC47A2 SLC4A11 SLC6A13 SLC6A3 SLC7A2 SLC9A1 SLC9A7 SLCO4C1 SLITRK1 SLITRK3 SLITRK4 SLITRK6 SMIM24 SMIM32 SMIM5 SMPD3 SNORC SNPH SNTG2 SNTN SNX10 SOHLH2 SOSTDC1 SOWAHA SPA17 SPAG1 SPAG17 SPAG6 SPATA17 SPATA18 SPATS1 SPEF1 SPEF2 SPIN4 SPMIP6 SPX SRL SST SSTR1 SSTR2 ST6GALNAC2 ST8SIA2 ST8SIA3 STK26 STOML3 STON1 STON2 STX3 SUSD3 SUSD5 SV2C SVOP SYCP1 SYNM SYT13 SYT7 TAC1 TAFA1 TAFA4 TAL2 TBC1D30 TBR1 TC2N TCF24 TDRD9 TEKT1 TEKT2 TEX14 TEX15 TEX26 TFAP2A TFAP2D TFCP2L1 TGFA TIGAR TIGD3 TKTL1 TLCD3B TLCD4 TLR3 TLR7 TMEFF1 TMEM100 TMEM130 TMEM132E TMEM150C TMEM151B TMEM200C TMEM229B TMEM231 TMEM232 TMEM255A TMEM35A TMEM52B TMEM61 TMEM74 TMIE TMSB15A TNFRSF11B TNFSF13B TPBGL TPH1 TREM2 TRH TRIM29 TRIM51 TRIM58 TRPC5 TRPM8 TSHZ3 TSNAXIP1 TSTD1 TTC12 TTC21A TTC29 TTC9 TTLL9 TTR TUBA4B TULP1 TVP23A TWIST2 UBE2QL1 UBXN10 UNC119 UNC5A UNC79 USH2A USP2 VASH2 VIPR2 VSTM2A VTN VXN WDR38 WDR72 WNT11 XG YPEL1 ZBBX ZC2HC1C ZDHHC11 ZDHHC22 ZIC3 ZMAT3 ZMYND10 ZMYND12 ZNF469 ZNF474 ZNF488 ZNF540 ZNF664-RFLNA
